Paper: PMC1538576
Gene lists read by software from the paper's tables and supplementary files (Rummagene). Names were converted to human gene symbols, whatever the organism studied; row order is not kept.

Column: 1745-6150-1-20.nxml--Name2
Caption: as immune response related expression patterns and functional annotation (GO:0006955) are shown in Table **2**  Immune response (GO:0006955) genes with TE-derived HS sitesCD97IGLC2IGLC1MR1ADORA2ACKLFKLF6IL16ST6GAL1HLA-EIL21RITGB2FYBIGHG1PTPRCLCP2CD53DOCK2CD74MX1CD6PLA2G4BBCL2TRA@CCR9TCF7CCL5LAT
Genes (24): ADORA2A BCL2 CCL5 CCR9 CD53 CD6 CD74 CKLF DOCK2 FYB1 HLA-E IL16 IL21R ITGB2 KLF6 LAT LCP2 MR1 MX1 PLA2G4B PTPRC ST6GAL1 TCF7 TRA
